Paper: PMC5675633
Source: Rummagene, which extracts columns of genes from supplementary tables. Genes are given as human symbols even where the study used another organism, and not in the table's order.

Column: oncotarget-08-87292.nxml--Ensemble_ID; oncotarget-08-87292.nxml--Gene_symbol
Caption: differences between LUAD patients and control groups. The sensitivity and specificity of MARCO, SFTPA2, SFPTA**1**  The detailed information of 11 LUAD-SDGs with diagnostic or prognostic valuesMARCOSFTPA1SFTPCSFTPA2CHIAP2RPL13AP17RP11-513N24.1RP11-206P5.2SFTPBBMP5MS4A15
Genes (7): SFTPC MS4A15 MARCO SFTPA2 BMP5 SFTPA1 SFTPB
